Paper: PMC12533684
Source: Rummagene, which extracts columns of genes from supplementary tables. Genes are given as human symbols even where the study used another organism, and not in the table's order.

Column: FSB2-39-e71140-s003.xlsx-KAT2A_H3K79succ_RNA_down_anno-Gene
Genes (5): MFNG, ZFP36L2, OTULINL, FOXQ1, SH2B3
